Gene lists read by software from the paper's tables and supplementary files (Rummagene). Names were converted to human gene symbols, whatever the organism studied; row order is not kept.

Genes (33): RTL8B APCDD1 ABCA8 GPM6B TMEM176A RORA VASH1 DCLK1 CXCL14 COX7A1 DCN GAS7 PTN APOD ATP1A2 FHL1 TSPYL5 VWF LDB2 CLEC3B DKK3 FBLN5 LDOC1 TCEAL7 C1QB SPARCL1 FMOD EPB41L3 HTRA1 TACC1 CELF2 TCEAL3 MMP2
Column: 13059_2014_413_MOESM2_ESM.txt--Symbol
Caption: 10 high-quality TFs in a broad 10 kb window around the TSS (Additional file **2**)  There is little or no evidence for a class of genes so highly broadly expressed that they dispense with TFs altogether. There were only 39 broadly expressed transcripts (the BoE in human tissues > 0.9) with fewer than 10 TFs in the promoter (defined as a broad 10 kb window around the TSS). Concerted action of multiple TFs appears necessary for housekeeping expression. The columns of the table encode as follows: RefSeq, EntrezID, gene symbol, and gene name

Paper: PMC4310617
